Paper: PMC13753420
Source: Rummagene, which extracts columns of genes from supplementary tables. Genes are given as human symbols even where the study used another organism, and not in the table's order.

Column: 12884_2026_9806_MOESM1_ESM.docx-0-Protein_Names
Genes (45): PIGR, RARS1, ACTB, LOC100288966, IGH, MUC5B, SORL1, PFKL, LOC100653049, CHGA, AMY1C, AMY1B, NAPA, FBN1, MMP21, NID1, PXDN, CST4, GMPS, EMILIN2, ALCAM, ADAMTSL4, LYZ, ADAMTS19, AMY1A, FBN3, COL9A3, KRT23, FOXRED1, AMY2B, RTCB, TMEM38B, PLA2G2A, KRT10, TLL1, ZNF709, DEFA1, ANXA1, NXPE1, RANBP2, ATP6V1D, AMY2A, DEFA3, CCDC144A, ALB
